Source: Rummagene, which extracts columns of genes from supplementary tables. Genes are given as human symbols even where the study used another organism, and not in the table's order.

Genes (2352): C3orf62 SPOPL METAP2 ESYT2 PLAAT4 ANKRD11 PPP1R18 HBZ DMXL2 LIN7A CES1 PLIN5 MIMS2 PDLIM7 CD180 TCEA1 WIPF2 DENND10 MTERF2 TSPAN16 CTSE FAM50A TMEM229B KIF27 MINDY1 SBF2 POC1B HOPX CSF2RA NUSAP1 ARAP3 HNRNPM LPL UAP1 ABCB6 SPTA1 UBE2H CD99 RHOBTB3 PGGHG MLF2 GPR171 AIDA CSF2RB SVBP RPL17 MPC2 GABARAPL2 APPL2 SOCS2 TNFAIP2 DENND2D SLC4A1 FAM153A YOD1 RSU1 ARB2A IL18RAP TOMM6 CPM KRI1 PHLPP2 KIAA0232 ACP3 KRT1 SPATA31G1 CENPE PITHD1 H2AX CTBS MYO7A IDH3B SAMD9 IFT74 RPL36A NSD2 STIM2 ERBB2 B4GALT5 ZNF680 SWAP70 CPPED1 BET1 ADCY4 CSDE1 STX3 STRAP CREG1 SPAG9 CDC42EP3 FLOT1 ACP1 EIF5A PGM2L1 RNF11 UROS UBE2D1 MRPL58 VMP1 PYCR2 PTPRB FHDC1 ZNF141 SIPA1L2 IL32 FECH IL40 GLT1D1 NDUFB2 ABCF3 H3C2 NEDD9 ESF1 LDHB IFT20 TDRD9 RNF175 RPS8 KRT23 CDC25B IL12RB1 CNR1 CEP290 PLXDC2 ANXA3 COMMD4 ERGIC3 LGALS3 RPL37A SULT1A1 CEP78 TTC39B HNRNPA1 TXK GNMT FRAT1 TROAP GUCD1 RPS19BP1 KY RICTOR RCN2 TMEM88 SCRT2 KIF4A HIPK3 TAOK1 TSTD2 SLC1A5 RNF145 RPS12 LRRN1 YPEL4 MYBPH CLDND1 ST6GALNAC4 PIGQ RIDA ZNF687 VPREB3 BAIAP2 GRINA MRPL32 CAPN5 KLRG1 ENPP4 TREM1 BLNK RPL23A RAP1B NUDT5 JAZF1 HBA1 SERTAD2 POU5F1 FAM90A1 PRKCZ NABP1 RPL41 CEACAM4 KLC1 SLC25A51 COPS9 ANKH H3C7 PRCD CUL4A VRK2 PANX2 KLF7 ARHGAP24 PLEKHF1 COPS3 ADAMTS1 SMIM1 CALM1 B4GALT6 ANO10 TMEM120B ANXA6 GCC2 PLIN2 RBM38 C1orf115 LILRA6 SNX3 SEMA4B ZNF208 GMPR FYN INKA2 PSMA5 REPS2 PLK3 SIRPB2 GPR146 SLC45A3 PRDX6 GRIP2 TNS1 DGAT2 CYP1B1 KNL1 HAT1 TFIP11 CELF2 GOPC DLGAP5 BRWD3 BTN3A2 ZNF398 RIT1 KLRC4 XPNPEP1 TRIM58 VAMP7 RBL1 TRIB1 ARRDC2 HBG1 DCAF6 TSPOAP1 HBD KLRF1 ALOX5 RBM3 LBH STOML2 RNF111 GYPC RECQL GNG11 HECW2 STMP1 PIK3R3 SLC15A3 RNF135 POLR2B INPP5K C1orf56 LPIN1 STK35 MYBL2 TSC22D1 ST6GALNAC3 IRAK3 LASP1 NUCLEOLIN RRP1B MRPL16 VANGL1 PLB1 NUP107 PRR5-ARHGAP8 TRA2A RPL3 ENTPD5 CHI3L2 IFNGR2 TTC38 MARCKSL1 ANGPTL2 TSPAN5 KATNIP ZBTB47 MACF1 STXBP5 NET1 PIP4K2A HCK NTSR1 FKBP15 RNF125 ACTG1 SRSF7 SLC22A4 BHLHE41 CA1 RPL21 KAZN SMIM30 NINJ1 MAPK1IP1L TMEM154 IGF1R TSPAN32 RASSF1 TOX RPL12 CEP295NL SH3D19 SRRD E2F4 ZXDC MEA1 GPR153 ACHE RPS15A B3GAT1 SYK COL4A4 HBA2 LYN SNRNP40 GZMK ASPSCR1 TES EEF2 NFAT5 USF3 CROT ARHGEF12 KCNH7 CR1L TBC1D5 SLC22A15 VCAN TMEM263 CMAS S1PR3 GNE ATG9A WDFY2 IDS VPS16 TIGD3 GATA1 TBX21 RPL13 ILRUN MAP2K7 VTI1B ATP5F1C GPR37L1 PTPN22 IHO1 MSL1 TFEB COMMD7 H4C5 FNDC3B STOM KCNRG LRPAP1 LRG1 NFIL3 TM9SF4 CAMK1D GPRIN3 ACOXL FANCL THRB CAPRIN2 GNLY ITSN2 SIGLEC9 RPL24 RPS18 CHMP4B IFT52 GPM6A SREBF1 MKRN1 SCARA5 HBM CD160 ZNF608 SAMD3 DNMT1 PTBP3 MRPL10 PPCDC IFNK KAT2B RFFL RBBP7 RGCC CTBP1 SFRP2 NOP16 KCNS1 ARHGAP9 SERPINA1 PCDH12 AP1G1 MARCHF1 ELOF1 CACFD1 FUNDC2 CDK8 TIMP3 NCK1 MYL6 PNCK H2AC4 NQO2 ADAM28 UBE2F MYO19 SRFBP1 C5orf58 QPCT RSRC1 RHOB ABRACL DNAJB2 HBB ALAS2 BEX3 G3BP2 VAMP8 AGRP EIF2AK1 ECSIT RARS1 AHSP ARAP2 QKI ABTB3 FGF13 KIAA0319 PVRIG ZNF420 MFSD6L MRPS21 CA4 SEPTIN9 KLC3 BTF3 LILRA1 CEP83 ABHD12B PLEKHA2 SRGAP1 KANK2 TRPV6 ADIPOR1 RNF24 RPS10 STRADB PPWD1 TNFRSF13B SYNM KL CD38 MDH2 PFKFB3 BTG2 NCF4 KLHL18 OLFML2A NDRG1 PRDM4 RPS7 TMCC3 PELI2 LIME1 DCBLD1 MAGED1 ASH2L TMOD1 PLAU ANKZF1 GARNL3 QRICH1 CERKL TPST1 IRS1 NUP54 CDC16 SPECC1 SUSD6 NPC1 CLRN1 CEBPB DPM2 TMA7 CCL4 ASCL2 SSX2IP CSF3R GIMAP7 CR1 TGFBR2 TEK FAM53C EIF3E HCAR2 TNFRSF10C CEP57L1 ZCCHC14 H1-6 TRIM38 RBPJ TMCC2 GNA12 PDGFRB SOCS3 LRRN2 NDUFS5 RELT CD53 COX7C COG1 KDM6B USP47 TOMM7 ACADVL TPK1 KIR3DL1 MEGF11 PTPN4 LLGL2 AMFR KCNH2 SEC14L3 ZNF830 PPP4R4 PACSIN2 D2HGDH TAS2R40 ZMIZ1 PLXNC1 FANCI DHX30 PTRHD1 PRMT2IP CCDC13 LRRC8A IFI6 TCN2 MAP3K21 TUT7 FBL MAT2A CYP4V2 MPP1 CC2D2A IL1B R3HDM4 MXD4 MYO6 XPO7 CD79A BCL11A TLCD4 ATXN10 TMEM200B C11orf58 FCRL1 SASH1 DUSP6 TCTN1 NEIL3 MBNL3 TFDP2 SLC25A38 HDGF BUB1B RPS24 THYN1 SKAP1 H2BC26 ZNF274 CCT8 TRIM10 COL9A3 CCT2 RPS11 CARD11 SDC3 RPL39 HMGN3 MCOLN1 C18orf32 MRPL2 MELK KIFAP3 HDAC6 ATP8B1 RCN1 SIRPD ASPM ZNF674 APH1B TNFRSF4 SEC14L4 VDAC1 TREML4 ZNF302 PBX2 ABCB1 PRKCB DYNLL1 DPCD EIF4E3 MED13L SLC6A19 NCALD ATP5MG MIDEAS ABCB10 RNASET2 PTPRJ CLIC2 DISC1 ISCA1 ALDH1A2 C16orf54 ATP5PD KAT6A SLC6A6 RPL28 SEM1 PRMT9 PEDS1-UBE2V1 SETD7 LRRCC1 ACSL6 ALPL MZT2B DNAJC3 CEACAM3 XPO6 SPON2 FAT4 NAP1L4 ZNF831 SMIM10L1 OST4 NCR1 ZNF397 CCS CPEB4 IQSEC1 FBN2 TMC5 PPP2R5B DUSP22 TMEM109 ENPP5 TSPAN17 ARIH2 RCOR1 PPBP LARP4 RPGR SULT1B1 RMC1 SSH2 PRMT2 RAB7A KLF10 SWT1 SHLD1 TANGO2 SORL1 SH2D2A TGFA SETD3 KIF18A MRPS23 CA2 ACSL1 RAPGEFL1 BTBD19 FUBP1 USP54 STS MCC PABPC4 HNRNPA2B1 IGSF6 GZMB CAMK2G MEFV CFAP45 NFIC GOLGA8N PPM1A DHRS3 DRAP1 TXN2 TRIM13 MGAM2 PNP MTA2 PSMC2 UBAC1 SLC6A9 SGO2 SPI1 ELAC2 SLC38A5 ACVRL1 C1RL BPGM STX7 CCDC78 IDH2 ZNF23 SLC35D4 SUCLG1 POLA2 RAB2B DCAF11 ESPN PIM1 CLEC5A MARCHF8 PLXNA2 NUDT1 MACROH2A1 YARS1 AMN1 CLCN4 SURF1 ARG2 ABCG1 PIGX PLEKHA1 SERBP1 AQP9 EMC2 DHRS13 HNRNPH1 SRSF2 RAF1 BASP1 CASP5 PRKACB VDAC3 CD22 C9orf78 FRY PABPC1L CPSF6 C5AR2 CDKL1 FPR2 MAPK3 GAB2 RPL35 P2RY11 GPR65 KIF14 AKAP10 CREBL2 SEC11A SNURF PRKCH RPS16 POLE2 KLRB1 DYRK1A ENTPD7 RILP C1R CXCR6 MAT2B TBC1D31 RPS20 JSRP1 STK11 CAPN15 ZCCHC24 RFX2 PDE4D CD19 PCNT NTNG1 ARL11 UBL5 HIGD1A JMJD1C MAPK1 MINPP1 KLHL5 CANT1 SLC6A8 ADAMTS5 PTGER3 ARHGEF40 TMCC1 KLRD1 PCDH1 SLC20A1 MTERF1 H3C11 NOTCH1 CYP27A1 EMID1 EGLN1 TXNL4A SYN3 KPNA3 HLTF SRSF8 GZMH MYH10 KCNE1 MAML1 KMT2E ADGRG1 GYPB CD83 TBXAS1 GRB10 CDKL5 KDM6A NPEPPS WDR45 NUAK2 UBA52 RETREG2 TMEM181 ZNF341 HAGH COX7A2 ZBTB44 RC3H1 PRDX2 MRPL21 OSBPL5 ATP5F1B CRY1 MYL6B SPIDR BTN3A3 TLE5 RSL24D1 H2BC17 WDFY3 SLC26A2 PAIP2 RNF115 RANBP9 TSPAN18 ID2 IDH3G TUBA1A VCF2 EIF1 HRH2 STRADA RAB3D TMEM43 LRRC75A CNTN2 PCSK1N HNRNPDL TTLL4 KCNJ2 EML6 DRAM1 ZNF486 C6orf163 RNF14 MICOS13 RPL10 PSMC5 PPP1R12B MKI67 GUK1 TXNRD1 MS4A1 VWCE RALA DOK3 RPL11 ATG7 SSPN KIF20B PDCD10 ISCU NTAN1 BBOF1 SLC39A1 FEM1A ARMCX2 CLEC16A EHBP1L1 CCR1 AQP1 RBSN TERF2IP RNASEL APBB1IP RPL35A TBC1D32 CFAP54 F11R AMPD3 ADCY9 RPL8 SLPI SUMF1 RPL37 ATAD5 MZT2A NLRP2 PI4K2A ECH1 MTMR10 PIGC NCF2 CDC27 LTK CWC15 MARK2 FASLG C1QTNF7 ZBTB1 FAT2 SNRPE TSEN15 RPL5 S100A11 PLEKHO2 PLBD1 PPL RPS14 MTF1 SKA3 TXLNB RALB OSBPL10 MPHOSPH6 FCRLA ZHX1 B4GALT4 ALDH6A1 UBXN7 CHMP4A PLCL2 CXCR1 DEGS2 CCDC122 LIM2 HCAR3 MOSPD2 RUNX2 CD177 BACH1 ENTPD1 YIPF6 EBF1 EZH2 TOP2A ITPK1 M6PR CDC37 CCDC18 SEC62 GPD1 KIAA0825 YY1AP1 SLAMF7 PAG1 TPRN HFE PSMF1 SIGIRR FTL ACKR1 SMG7 SLC9B1 GPX2 BHLHE40 PRR5 CIZ1 FKBP9 DPP3 RPS21 RNF141 SEPSECS RPLP1 SERPINF1 COX7B GPKOW YBX3 ATP6V0C THOC5 UBL7 CISD2 SMPDL3A HEG1 CCL3 GLRX5 ZMYND19 IGFBP4 GPLD1 BCL2L13 ARL6IP1 C5AR1 CCR5 BEND4 BTBD8 ATP10A DHX34 FAR2 SERF2 SLC25A37 PIAS1 RNF5 IL12RB2 DDAH1 SNCA DTX3 MATK ZNF451 SLC9D1 GIMAP1-GIMAP5 LAT WDFY4 LARGE2 ABHD6 GPNMB HSP90AB1 SH3GLB2 MIDN SP1 LILRB3 TIGIT ANK1 RRN3 CACNA1D RMDN3 NODAL MCM4 RPS15 GPR107 CHST11 RPL17-C18orf32 DSC2 LYL1 NEK6 NUP133 ADAMTS2 DSTN C6orf62 IL23R BID PSMG2 GPATCH2 CMKLR1 KLF11 KIF3C CDH1 E2F3 NIBAN1 MRPL36 MON1A EMC3 FLT3LG GPS1 DMTN DENND5A TMEM45B GCAT RASSF6 TBCEL PTPRE UBFD1 LRRC4 HDAC4 UTP3 TCEAL8 ZCWPW1 KLRK1 BIRC2 ABCA1 CEP63 PYHIN1 DYRK3 INPP5A AP2A1 SOD2 RUNDC3A RANBP10 H3C10 FGR PTPRA EVL HYCC2 CMTM6 LCP2 LRRC25 SUPT20H PDCL DHX16 MCM7 AFDN SEL1L3 MAP3K1 HIF1A OPTN IL2RB PBX1 GIMAP2 SYNCRIP BLMH ZBTB38 CASP3 MARCKS OAZ1 NGDN TG FAU POLQ IRAG1 NOL7 LIMS2 C12orf75 ZDHHC18 ITGAX RPL22 CCDC30 PFDN5 ETFA TMEM158 SLC26A8 RUSC2 FLACC1 TMEM63B CXXC1 COQ5 CRK N4BP1 IMPDH1 FBXO9 MAP3K19 IL1RAP MARCHF2 OSMR GCLC CNOT6L ATP5PB EIF5A2 TMEM217 NLRP3 RPS3A PDZK1IP1 PRRG4 ZFYVE19 ARHGAP26 GOLGA4 BLK SIAH2 DOLPP1 NEMF GSDME TIFAB CAVIN2 MRPL51 IKZF2 IL21R CFAP92 RPLP2 H2BC9 ZNF641 DDB1 CYTH4 RIOK2 STK3 KIF13A ZNF346 CDK14 RBM17 CLK1 PHF24 ATP5F1E MIIP IL10RB CCDC82 ZER1 UBXN6 MERTK TFDP1 CMTM1 MAP3K20 NIBAN3 KIAA1191 GATM ARHGEF37 ZNF700 BLVRB SLC38A11 AHR FLOT2 DNM1 ARHGAP27 ABHD15 FAHD1 ST8SIA6 AFF3 TLR2 ZNF721 BABAM1 ST13 ROPN1L PDK4 LPXN AKAP7 TLR1 MKLN1 ZFAND1 MPZL1 ATG16L1 GTF2H5 ZNF438 PDCD4 HIP1 FAM151B HEPACAM2 BNIP3L BEX4 HNRNPL ZCCHC17 EIF3F NCAPD3 RPL27A MAPK14 FLT3 STAT4 AP2M1 RPL36 CD2 SEMA4A STIMATE MCL1 MYRIP RNF187 RAB11FIP1 CAMKK2 VPS51 CHPT1 H2BC12 VPS37C CMTM8 MAK STAT5B DENND5B RIPOR2 FCRL2 DNAAF11 RPL30 OSBPL11 AVIL CHI3L1 ASGR1 FBXO7 ATP5IF1 FAM114A1 RPS13 RNF10 AOC1 IGF2BP2 SIRPB1 BLTP3B RPL34 DBN1 SMC4 SLC16A5 EDF1 HK1 HSPE1 RPL36A-HNRNPH2 BRIP1 CD27 RAB31 SLC11A1 CEP19 PLEK2 TXNDC16 DSCAML1 MYL4 MICOS10-NBL1 NDUFA1 BTN2A1 LYVE1 CDK6 NDEL1 GPX3 SH3BP5 KDM3B SMCR8 ARHGEF6 GIMAP1 ADAMTS10 FCGR2A TIMP2 IL1R2 MBOAT7 EIF3CL MEX3C TLE3 RAB36 COMMD3 MOCS1 SLFN14 CCDC167 TFR2 NT5M ACADS RNF123 TLE4 RSAD1 CBLB SPATC1L CYREN F2RL2 RPL29 STRN4 ZNF184 SLC7A5 CCDC91 HSD17B10 FXYD6 PKD1L1 CD96 TADA2B GNAT2 RPL7A ATF6 C19orf53 TNFRSF13C LRRC43 SNRPN POLG MVD FRMD4A PRSS8 CCDC88C TRPM6 OSBP2 SPEN TIRAP RBMX EZH1 DHRS12 GUCY2C PPDPF DTL FCRL6 TRIM25 SOD1 TLR5 NDUFA9 HVCN1 NHS RALGDS DOCK5 HAVCR2 SMAD7 ATP5MJ DNAJC6 ZBTB34 RPS27 PROM1 SPACA6 SLC25A42 ALDH5A1 KDM7A RBM47 CPNE5 STEAP4 ZNF146 HLA-DOB GNAQ SLC25A6 CD8A PPIL2 KNTC1 FNIP1 PRKAG3 CLIC3 MAP3K3 TPGS2 RAB1A LAIR2 EIF2A AGO4 CCDC124 TMEM86B KIAA0319L MAPK13 CTSB PTAFR WWC3 GK PEBP1 RBM8A HMBS ARL4A PLXNB1 FNTA KLF8 PFDN2 SLAMF6 RECQL5 DCUN1D1 PLEKHG1 PA2G4 PAK2 PHC2 CFAP58 RBAK HDDC2 RAP2B NINJ2 RPS25 MAMDC4 CD226 UBB HAUS4 PRF1 COL19A1 MILR1 REXO2 PISD SIGLEC14 BTN3A1 PTPA HPS1 PHF7 STK39 ZNF18 MPHOSPH9 SYNPO APOBEC3C CYGB SLC19A1 TMEM132A DIRAS1 UFC1 ANGPTL1 CPQ SYNE1 PATL1 SEPTIN1 PET117 COL6A2 PDPK1 TRPV5 TMED8 SLCO3A1 FAM174B LRRC14 CHSY1 TMPRSS9 SMOX TTC14 UTP4 ITPRIPL1 HAPSTR1 RPS27A JRKL AGAP5 LSMEM1 NCOA7 PHOSPHO1 LONRF1 CDC34 TMEM9B ADA RPL32 MOB2 DDB2 SLC14A1 LAX1 TBC1D2 ODAD4 ZNF266 NLRP6 PLPP5 SELENOK FZD2 AP2S1 ERH PLIN4 GASK1B CIROZ PLAC8 PARPBP BIVM C1orf162 ATP5F1A FCGR2B NADK ECE1 ERCC2 MT2A IFNAR1 E2F2 SKA2 CYP4F12 BCAT1 GJA4 CSGALNACT1 P2RY13 RPL23 COG4 SACM1L RPL7 SF3B6 CASP8 CRYZ ASCC2 AHCTF1 DNA2 STK4 CDH23 POU2AF1 YBX1 GABRR2 CD3G TLR9 NKG7 CLEC17A SPTB H2BC15 DCAF12 NRIP2 MYO7B GBP5 CPT1A HSPBP1 COCH SPINT1 NDE1 NOTCH2 ARMH2 UROD CD7 MAP2K4 TP53I13 UBE2J1 UBE2R2 TBCD LILRA5 ADAMTSL4 SMIM24 SLC25A39 ACOX1 ANTXR2 FAM169A NHSL2 GNAS ZNF211 BTLA MAP3K7CL RASGRP4 USP11 POP7 NDC80 PDE6C NRBF2 SPSB3 ITGB1 RGS10 IL10RA GDF7 SAMD8 PODXL ANP32E RPS23 IST1 ASPRV1 LAPTM5 SLC2A1 KIF21A OSBPL2 RPL6 PPP4R1 NSUN3 SIRPA ABCC2 CFAP70 EIF3A HENMT1 TBC1D9 CCR2 PTMS IVNS1ABP KIAA0040 PPP2R5C KDM4B HSPA9 ABCG2 GFOD1 CSF1 SELENOS PAX5 MAB21L3 ARL4C CFAP126 ATXN1 PROK2 PRMT7 TSPEAR BAG1 BATF HSPA6 IL1RN HIKESHI SLC4A10 PTGDR CARM1 LAMB1 GFI1 VPS26B GPR27 AKR1C3 DNAH17 TLR8 PLVAP MRPL47 TSEN54 SLC12A9 CHID1 MFSD2B RPL31 DAP3 UBQLN1 PSMD2 POLR1D MRC2 DENND4A CCAR1 PREP MYH11 EOMES GIMAP6 TMEM183A GATA2 ZFAND4 CNTNAP3 TNFRSF21 RBM23 GATA3 TET2 SEMA6B TLR6 RBX1 MAFF RPS28 DYNC1I2 PLSCR4 CHST15 AGBL5 ADGRG5 GAS7 TFRC XCL1 GALNT5 NRG1 YPEL1 KIF15 TMEM252 PPP2R3A USP30 ADGRE2 SAE1 GNG7 KLF1 ZNF746 COL4A3 RECQL4 BNC2 APEX2 SLC8A1 FAM184B USP28 LAGE3 NSMCE3 PGD TCEANC DCTN6 AK1 SESN3 PDZD4 LRR1 PRR5L WDHD1 RIOK1 CDYL XCL2 LCN10 NDUFA6 PVR LAIR1 RNF182 PCSK7 METTL18 JTB GNAL ADGRG3 TBC1D1 NUDT3 HTRA1 CCNB1 RCL1 SLC25A20 CD40 ZFP92 DUSP18 SLMAP CFLAR PPARGC1A ABCC4 LOXHD1 C1orf21 CEP192 SYNE3 INVS NPRL3 BAZ2B TMTC1 ORMDL3 H2AJ CD247 CXCR2 CCDC66 EVI5 HJV SNX15 SOFU1 GABPB2 MRPL41 GID4 PPOX MMP25 NPRL2 MOB3A RPL10A SMIM5 ZNF860 ZSWIM6 SLC30A1 ATP5PO SYMPK RASSF2 MYO1B BMAL2 PELI1 PCGF5 SMPD4 B2M SACS SSBP3 MCEMP1 PADI2 PPIA FCHSD2 DIP2B AKT1S1 RPS3 XPOT MTNAP1 MOXD1 NOC4L TBC1D4 CDC7 EID1 ZNF333 ABCB7 AP3S2 ELOB LGALS9B CALHM6 NSMCE4A YIPF2 BNIPL MYADM CCL5 CRAT GPX1 H3C12 RAP1GAP PILRB TBC1D25 LMTK1 PSMB1 B4GALT3 PMS1 SUMF2 NETO1 PRICKLE1 TMEM121B KCNA2 C6orf89 GADD45GIP1 FCRL5 BANK1 DDX49 FURIN TIAM2 ST6GALNAC6 TAL1 FKBP8 PTGES3L-AARSD1 LCK PTPRM KLRC1 TFAP2E ELAPOR1 COMMD6 CEBPZ PPIE ODC1 RHOF FFAR2 PRDX5 PPP1R3B COPS2 SLC4A4 TLCD4-RWDD3 ZMAT2 VCF1 PHF21A POLA1 MRPL14 CYRIA OPA1 TECPR2 DIP2A EPB41 SH2D1A NEK1 ALPK1 RPS2 TUBB2A STIL HS3ST1 F5 GZMA NFATC3 OR2W3 TGM2 IFIT1B BIN1 NOP56 LDLRAD2 MYO16 TSPAN7 LRRC37A3 OSBPL1A MMD ZNF600 ZNF595 KRABD5 AGAP1 PAGE2B MYBL1 RBBP6 RPS29 XBP1 CNPPD1 TRAK2 GSE1 GOLGA7B MXI1 CYB5R4 ABCA5 MAN1C1 NR6A1 INTS13 MEIS1 UBAP2 TNFRSF1A ILF2 GDPD3 ACSM6 MACO1 LYST RIOK3 RPS19 METAP1 SMAGP RPS4X MCM3 ZDHHC2 RAD23A CDC42BPA S1PR5 BCL6 ALDH2 KLRC4-KLRK1 TESC EIF3D NFIX CENPI B3GNT5 ROGDI ATG10 DNAJA4 FOXO4 NSFL1C MPPE1 SLFN12L NDUFS6 GRB2 HP1BP3 DTHD1 NMUR1 TBL1X MTX1 P2RY14 CSTF2T EPRS1 MAF1 CTSW ABCC6 LONRF3 PIGK PGS1 BAIAP3 PHETA1 UQCRB ELF2 HEBP2 IL1R1 RTL6 KARS1 LILRA2 EIF3K C10orf105 PRDM2 CAMKK1 ANKRD50 TBC1D14 CLMN XPC MTREX VSIG4 ZMYND8 PTEN MAP3K2 UBTF RPL26 PIK3CB SDHA TAFA2 SH3GL1 HSP90AA1 HADHA MYBPC3 ATAD2 FCRL3 ANXA11 ANKMY2 KLRC2 CCNI SH2D1B APOBEC3G HMGN1 DZIP3 MARK3 TSPAN3 NCOA1 GSPT1 VPS13A LTBR N4BP2 VRK1 HECTD4 UBXN2B FGFR1OP2 AARSD1 CD300LF ICAM4 CHST12 FIS1 PRSS23 FKBP1B RPS17 AKR1E2 FAM168A LGR6 TGFBR3 BARD1 FAM124B GRK3 LITAF UBALD1 SHC3 MXD1 SRP14 HSD17B13 C3AR1 HSPA8 POFUT4 TMEM132D JAKMIP2 ALAS1 LGALSL ATP5ME TMEM119 KIAA1586 SLC12A1 ELOVL6 SARNP SHOC1 GZMM IARS1 VPS52 TREML2 CCDC15 SLC1A7 STK26 FADS3 MCM9 KLRC3 GSTK1 CHST2 IL6R NANP SPATA1 COPZ1 DIAPH3 ABHD17A TARS1 LILRA4 TMEM102 CSNK1A1L SLC22A1 AURKA ERAP2 ERMAP POLL TBC1D22B MYOM2 SVIL ARAP1 SDK2 SLC25A5 LAMC1 EPS15L1 NAPA CDC42SE1 ARVCF CEP170 RNF19B ZNF516 NEIL2 DENND3 PRPF39 ZNF814 CLNK AGO1 SUCO PTGES SMIM13 STAMBP TMEM164 HEMGN TENT5C PDGFD UQCRH ZNF569 DLG5 CHGA SLC18B1 TMIGD2 TPCN2 SLC15A4 SYTL2 EPHB1 ATG16L2 CLEC4C TACC3 HRAS THUMPD1 ST8SIA4 ERGIC1 DAAM2 TPMT CACNA1A RAB3IL1 TEX35 LARP1B CALML4 MAP2K3 GSK3B TUG1 PINK1 EEF1B2 PAXX RPA1 ADAM19 HBQ1 MANSC1 PLCG2 SHARPIN TPT1 TNFRSF9 TANK AGK DDX5 RAP2A POLR2I CHIT1 PPP3CA TC2N SELENBP1 HBG2 SAV1 LINGO2 COL18A1 ZNF470 CCNA2 GSTO2 TRPS1 USP12 MNS1 ODF2L USP6NL HIC2 GALNTL6 CYB5R3 GID8 CARD19 TP53INP1 GFUS RALGPS2 TCP1 BOLA1 GPS2 LIMK2 ARHGEF3 IL13RA1 ZWILCH LNPK ORM1 STIP1 SLC43A1 RHOC CREB5 DNAJC1 H2AC17 PTGER2 PGAP3 FBXL20 ZNF652 NADK2 ACSS3 MACC1 NPM1 SCIMP AVL9 CPNE2 PLD4 HMGN2 ERV3-1 KATNBL1 CCDC51 PIK3R2 SOX6 KEL BRK1 IFNAR2 EXOSC1 MAP7D1 THNSL2 TMLHE PPME1 MTARC1 SLA NUCB2 RSPH14 B3GNT8 SNRPB2 CDS2 UNC45A TSR1 AJM1 BCL2L1 SEMA4C RASSF3 TSPYL1 REM2 RALGAPA2 FAXDC2 GPR162 COMMD8 ZAP70 ORMDL1 SLC12A6 TNFSF14 ATP8A1 MATN2 CTNNAL1 SMC2 DNAJC15 UPB1 MKNK1 NUCB1 MDM4 UCHL3 APEX1 DHRSX SFXN5 RAB6A PPIF DUSP2 FGFBP2 CD3D BAG6 KIAA0513 NHLRC3 COP1 ANXA9 TMEM126B F2RL1 P2RX5 SHISA4 TOR1AIP2 ASPH EPB42 HSPH1 GIT2 ZFYVE28 TMEM272 NONO ESCO1 ATOH8 ZNF28 MAP1LC3B2 PHEX SLC16A4 GPR75 IGBP1 UBE2O REL TAB3 PPP2R2B USB1 CPSF7 AP4B1 NACA BMF NCAM1 H4C9 IL23A EIF3B PDHX RGL2 CCDC14 SLC25A44 ACAA2 ADGRA3 PLRG1 POLR1F MYG1 RSAD2 CD300LD CKAP4 RPIA PRPF38A TRUB1 ABCF1 NCAPG SLC9A8 FBXL13 MLC1 ACACA MOAP1 PNRC2 NAIP NUMB FRAT2 PGRMC1 TLR10 MRFAP1 RUNX3 PTRH2 PDZD9 ACSL5 PI3 USP20 DUSP5 ARHGAP18 BCL2L11 TIGD2 ETS2 CBL CLDND2 NCOA2 SLC45A4 ZFP36 CMC1 XK CCDC7 CDPF1 CNR2 TIMM13 RLIG1 GYPA NUFIP2 RRAGD DDX17 DCST2 HAL NSUN7 RHBDD1 YWHAQ CPD ITLN1 NF2 MCAM P4HA2 NOLC1 E2F1 BSG P2RY1 ADRB2 RHAG RSPH3 SCN3A F2R EIF3L MAP4K5 FAM117A NPIPB2 PRR11 DPY19L3 PRMT5 NOG ANP32B LIG3 GIMAP5
Column: Table_1.XLSX-Supplementary_Table_3-Unnamed_1
Caption: where circulating neutrophil numbers accounted for most of the increase in WBCs (Figure 2; **Supplementary Table 1**)  Click here for additional data file

Paper: PMC6511813 (part 2 of 2)
